Source: Rummagene, which extracts columns of genes from supplementary tables. Genes are given as human symbols even where the study used another organism, and not in the table's order.

Genes (31): RPL5, RPL6, RPS27L, PDAP1, YWHAG, ASPG, RPL26, ACTB, ACAD10, ACBD5, HIBADH, YWHAH, CYP7B1, SRD5A1, RPL18, RPS25, ACAD11, RPL35, RPL27A, COQ7, HSD3B7, ACAT1, RPL31, RPL27, HPD, HACL1, HAAO, AKR1D1, APEH, ACSS3, ACAA2
Column: mmc1.docx-2-Hepatic_protein_expression_-_LFD_v_HFD_1
Caption: Multimedia Comp 1

Genes (49): RPL10, HPD, OPLAH, YWHAZ, HPGD, ACAT1, HSD17B10, RPL12, DAP3, ACOT2, BCKDHA, HOGA1, YWHAB, ACAA2, ACAT2, ACSF2, CYP8B1, PSMD11, YWHAG, DHCR7, ACAD11, ACOT1, ACSM3, ABAT, YWHAH, RPS24, PSMC4, ACSS2, NDUFAB1, YWHAQ, ALDH9A1, RPLP1, OXSM, HIBCH, ACSM5, PSMD8, HSD3B7, ARPC2, YWHAE, HIBADH, PSMD1, ARPC4, HAAO, AGPAT2, PSMD6, GCAT, ACAD8, HACL1, ACSM1
Column: mmc1.docx-13-Hepatic_protein_expression_HFD_v_HFD_NaS_1
Caption: Multimedia Comp 1

Genes (52): DHX9, APOC3, GPT, ARG1, MTHFD1, ARL6IP1, GOT2, APOA4, ANXA2, CLPP, CAP1, COQ8A, SLC25A13, RETSAT, CALD1, BZW1, AADAC, ANXA1, ATP5F1B, AARS1, ATP5MF, CALM3, ATP5F1D, AP2S1, CAB39, APOA1, CAPNS1, APOA2, BAAT, AKR1A1, ALDH7A1, RNPEP, AASS, AIFM1, GLB1, AGT, ANXA5, ENO1, APMAP, BHMT, ARF1, ATP5F1A, DNPEP, AMT, AHNAK, PAPSS2, APOC1, NAXD, GOT1, ATP5F1C, AGL, APOE
Column: mmc1.docx-14-ADK
Caption: Multimedia Comp 1

Genes (38): FAM120A, CDC42, MACROH2A1, CENPV, COPS4, DECR1, DDT, NUDT21, COMT, CYP2E1, CFL1, CTSB, CSAD, CRAT, CNDP2, CBR4, ACOT7, CFL2, CEPT1, ABRACL, CLEC4F, UQCRB, COTL1, COPS2, HSD11B1, CCS, CTH, CA5A, COPG1, UQCRC1, CA3, UQCRC2, CHDH, UQCRFS1, CHCHD2, CPT2, ALDH1L1, CTNNB1
Column: mmc1.docx-15-ABCC2
Caption: Multimedia Comp 1

Genes (52): EIF3E, EIF2S1, ALDH3A2, GLUL, DPYD, EIF6, FABP4, GPHN, FECH, DLST, GBE1, ECI1, LGALS9, GPI, FDPS, EEF1B2, ETFA, DERA, ETFDH, FASN, GLRX5, RPN1, ALDOA, FBP1, FABP5, FAH, HSD17B11, ERAP1, QDPR, EFHD2, FAHD2A, ERP29, H6PD, DLAT, EIF1, ENDOG, ECHDC2, DERL1, GLRX3, GCLC, EIF3L, EEF2, ECI2, ALDH4A1, EIF3H, EIF4G1, HSD17B8, GSTA1, STT3A, GSTM2, DMGDH, GFUS
Column: mmc1.docx-16-DHCR24
Caption: Multimedia Comp 1

Genes (46): HAGH, HINT2, AFMID, HAO1, IDH2, IVD, HNRNPH2, H3-3A, GLOD4, HMGCS2, ILF2, KYAT3, H1-4, GAPDH, ADHFE1, HSPB1, HNRNPUL2, HAL, LRRC59, KHK, GSTP1, GNAI2, LMNB2, LMNB1, HNMT, H1-0, H2AJ, IPO5, IGBP1, HMGCS1, GSTT2, IAH1, ST13, IDH3B, INMT, AK3, HDHD3, AADAT, GCHFR, IDH1, LDAH, PRODH2, GSS, IMPA1, GSTT1, GNMT
Column: mmc1.docx-17-GSTM3
Caption: Multimedia Comp 1

Genes (49): SLC25A15, MOGS, ME1, GAA, POR, MGLL, SLC25A20, MYL6, CES1, MICOS13, NDUFV1, FIS1, NOMO1, TMT1B, DCPS, ALDH6A1, SLC25A11, MLYCD, CYB5R3, ACSL1, MMUT, NDUFA7, PGRMC2, APOO, ABCC6, GANAB, TOMM40, NDUFV2, NDUFA5, KARS1, MATR3, SLC25A22, NDUFS8, SLC25A10, NAXE, MYL12B, NDUFC2, PM20D1, LIPA, MSN, MGST1, ACADM, SIRT2, MVP, ACADL, NADK2, IMMT, LONP2, ACSL5
Column: mmc1.docx-18-DBT
Caption: Multimedia Comp 1

Genes (50): PFN1, PTER, S100A10, PSMA2, CTSH, ASPDH, LMNA, PRDX6, EHHADH, PCYOX1, S100A9, PXMP2, PSMB6, PEX11A, PLIN3, NSFL1C, CD36, PCTP, PSMA3, PSAP, NOP56, PITPNA, PLIN2, CPOX, GPX4, PLBD1, PLEC, PCK1, ETHE1, LCP1, NAP1L1, ABHD14B, PGAM1, PA2G4, OPA3, PGM1, PHB2, ATP11C, P4HB, NME1, PGM3, S100A11, HSD17B4, NUDT7, NME3, S100A8, CROT, OSTF1, OCIAD1, PRPSAP1
Column: mmc1.docx-19-SCP2
Caption: Multimedia Comp 1

Genes (50): MAT1A, SAMM50, SUGCT, SGK2, SARDH, ARHGDIB, ATP1B1, NSDHL, SUCLA2, STIP1, SELENBP1, SCFD1, RAB18, SGTA, STOML2, AGXT, PKM, SOD1, SCPEP1, SDHB, SFXN1, SUCLG1, PNPO, PDHX, SULT1A1, SDHA, RRAS, SKP1, SEC11A, SND1, SHPK, REEP5, RDH11, RAB7A, PRXL2A, RNH1, LACTB, MPST, ALB, SFXN2, SEC14L4, ALDH5A1, SUOX, SHMT1, PKLR, SPTBN2, ARHGDIA, SRM, RAB11B, GDI2
Column: mmc1.docx-20-CES2E
Caption: Multimedia Comp 1

Genes (45): VPS35, TXNRD2, UAP1L1, WARS1, SEC22B, TST, COQ6, UROC1, VWA8, SLC27A2, PURB, UGP2, TPM3, HADHB, TUBB, OTUB1, TPMT, VDAC2, COQ9, UGDH, UFC1, TXNDC17, CMPK1, TPM4, TKFC, UGT1A1, TXNDC12, TSPO, TMED10, TPD52L2, TMSB4X, HADHA, UGT2A3, ACADVL, TDO2, UGT1A5, TAGLN2, SSR1, BPHL, CCT2, PRDX3, TPT1, TPM1, TUBB2A, TECR
Column: mmc1.docx-21-SURF4
Caption: Multimedia Comp 1

Paper: PMC8762459
